Paper: PMC5447515
Gene lists read by software from the paper's tables and supplementary files (Rummagene). Names were converted to human gene symbols, whatever the organism studied; row order is not kept.

Column: mmc8.xls-Human_Database_Protein_Report-Gene_Name
Caption: Supplementary Data 4: This data contains SearchGUI output of database-dependent fragmentation analysis. The first Excel sheet contains identified proteins whereas the second sheet contains a peptide sequence report from a search using the the Human-only Uniprot database
Genes (29): ACTB, ATP5F1A, ATP5F1B, CECR2, CHMP4B, EEF1A1, GAPDH, GAPDHS, GDI1, H2BC12, HSPA8, HSPA9, INTU, KRT1, NACA, PHB2, POTEF, PRDX4, RAB1A, RAB44, RPL10A, RPL39, RPS14, RPS9, TPI1, TRAP1, TUBA8, TUBB8, ZWILCH
